Paper: PMC5564561
Source: Rummagene, which extracts columns of genes from supplementary tables. Genes are given as human symbols even where the study used another organism, and not in the table's order.

Column: oncotarget-08-47239-s003.docx-0-Funrich_analysis_of_668_proteins_detected_in_CMCAAT_by_LC-MS_MS_and_antibody_protein_array_2
Caption: often not detected by gel-electrophoresis-based techniques [12]. A total of 668 proteins were identified (**Supplementary Table 1**)
Genes (26): AHNAK, ALDH1A1, APRT, ATP5F1D, CCR9, CSF1, GRB2, H2BC5, HNMT, IGFBP3, IL4R, MGLL, NME2, NQO1, OGN, PLEC, PLIN1, PPIA, PRKCSH, RPSA, RSU1, RTN4, SORBS1, TAGLN, UBA1, VPS29
